Paper: PMC11011976
Source: Rummagene, which extracts columns of genes from supplementary tables. Genes are given as human symbols even where the study used another organism, and not in the table's order.

Column: ijms-25-03772.nxml-Table_1-Antibody
Genes (7): GFAP, GAP43, ALDH1L1, CSPG4, SPP1, S100A10, ACAN
